Paper: PMC13772215
Source: Rummagene, which extracts columns of genes from supplementary tables. Genes are given as human symbols even where the study used another organism, and not in the table's order.

Column: ANIE-65-e2953141-s001.docx-4-Unnamed_0
Genes (121): ABL1 ABL2 ACVR1 ACVR1B ACVR2A ACVR2B ACVRL1 AKT1 AKT2 AKT3 ALK AXL BLK BMPR1A BMPR1B BMX BRAF BRSK1 BRSK2 BTK BUB1B CAMK1D CAMK2A CAMK2B CAMK2D CAMK2G CAMK4 CAMKK1 CAMKK2 CDC42BPA CDC42BPB CHEK1 CHEK2 CLK1 CLK2 CLK3 CLK4 CSF1R CSK CSNK1G1 DAPK1 DAPK2 DAPK3 DCLK2 DDR2 DMPK DYRK1A DYRK1B DYRK2 DYRK3 DYRK4 EEF2K EGFR EIF2AK1 EIF2AK2 EIF2AK3 EIF2AK4 EPHA1 EPHA2 EPHA3 EPHA4 EPHA5 EPHA6 EPHA7 EPHA8 EPHB1 EPHB2 EPHB3 EPHB4 ERBB2 ERBB4 FER FES FGFR1 FGFR2 FGFR3 FGFR4 FGR FLT3 FRK FYN GRK2 GRK3 GRK4 GRK5 GRK6 GRK7 HASPIN HCK HIPK1 HIPK2 HIPK3 HIPK4 IGF1R INSR INSRR IRAK1 IRAK4 ITK JAK1 JAK2 JAK3 KIT LCK LIMK1 LIMK2 LRRK2 LTK MAP3K5 MAPK1 MAPK10 MAPK15 MAPK3 MAPK7 MAPK8 MAPK9 NUAK1 PRKDC PTK2 PTK6 TNK2

Column: ANIE-65-e2953141-s001.docx-4-Unnamed_3
Genes (157): DSTYK FLT1 FLT4 KDR LYN MAP2K1 MAP2K2 MAP2K3 MAP2K4 MAP2K5 MAP2K7 MAP3K1 MAP3K10 MAP3K11 MAP3K2 MAP3K20 MAP3K21 MAP3K3 MAP3K9 MAP4K1 MAP4K2 MAP4K4 MAP4K5 MAPK13 MAPKAPK2 MAPKAPK3 MAPKAPK5 MARK1 MARK2 MARK3 MARK4 MASTL MATK MELK MERTK MET MINK1 MKNK1 MKNK2 MST1 MST1R MTOR MUSK MYLK MYLK2 MYLK3 NEK1 NEK11 NEK2 NEK3 NEK4 NEK6 NEK7 NEK9 NLK NTRK1 NTRK2 NTRK3 NUAK2 PAK1 PAK2 PAK3 PAK4 PAK5 PAK6 PASK PBK PDK1 PHKG1 PHKG2 PIM1 PIM2 PIM3 PKN2 PKN3 PLK1 PLK2 PLK3 PLK4 PRKCA PRKCD PRKCE PRKCG PRKCH PRKCI PRKCQ PRKCZ PRKD2 PRKG1 PRKG2 PRKX PTK2B RET RIPK2 RIPK4 ROCK1 ROCK2 ROS1 RPS6KA1 RPS6KA2 RPS6KA3 RPS6KA4 RPS6KA5 RPS6KA6 RPS6KB1 RPS6KB2 SGK1 SGK2 SGK3 SIK1 SIK2 SIK3 SLK SRC SRMS SRPK1 SRPK2 SRPK3 STK16 STK17A STK17B STK24 STK25 STK26 STK3 STK33 STK38L STK39 SYK TAOK2 TAOK3 TBK1 TEC TEK TGFBR1 TGFBR2 TLK1 TLK2 TNK1 TSSK1B TSSK2 TTBK1 TTBK2 TTK TXK TYK2 TYRO3 ULK1 ULK2 ULK3 VRK1 VRK2 WEE1 WNK1 WNK2 WNK3 ZAP70

Column: ANIE-65-e2953141-s001.docx-5-Unnamed_0
Genes (122): ABL1 ABL2 ACVR1 ACVR1B ACVR2A ACVR2B ACVRL1 AKT1 AKT2 AKT3 ALK AXL BLK BMPR1A BMPR1B BMX BRAF BRSK1 BRSK2 BTK BUB1B CAMK1D CAMK2A CAMK2B CAMK2D CAMK2G CAMK4 CAMKK1 CAMKK2 CDC42BPA CDC42BPB CHEK1 CHEK2 CILK1 CLK1 CLK2 CLK3 CLK4 CSF1R CSK CSNK1G1 DAPK1 DAPK2 DAPK3 DCLK2 DDR2 DMPK DYRK1A DYRK1B DYRK2 DYRK3 DYRK4 EEF2K EGFR EIF2AK1 EIF2AK2 EIF2AK3 EIF2AK4 EPHA1 EPHA2 EPHA3 EPHA4 EPHA5 EPHA6 EPHA7 EPHA8 EPHB1 EPHB2 EPHB3 EPHB4 ERBB2 ERBB4 FER FES FGFR1 FGFR2 FGFR3 FGFR4 FGR FLT3 FRK FYN GAK GRK2 GRK3 GRK4 GRK5 GRK6 GRK7 HASPIN HCK HIPK1 HIPK2 HIPK3 HIPK4 IGF1R INSR INSRR IRAK1 IRAK4 ITK JAK1 JAK2 JAK3 KIT LCK LIMK1 LIMK2 MAP3K5 MAP3K6 MAPK1 MAPK10 MAPK15 MAPK3 MAPK7 MAPK8 MAPK9 NUAK1 PRKDC PTK2 PTK6 TNK2

Column: ANIE-65-e2953141-s001.docx-5-Unnamed_3
Genes (162): DSTYK FLT1 FLT4 KDR LRRK2 LTK LYN MAP2K1 MAP2K2 MAP2K3 MAP2K4 MAP2K5 MAP2K7 MAP3K1 MAP3K10 MAP3K11 MAP3K2 MAP3K20 MAP3K21 MAP3K3 MAP3K9 MAP4K1 MAP4K2 MAP4K4 MAP4K5 MAPK13 MAPKAPK2 MAPKAPK3 MAPKAPK5 MARK1 MARK2 MARK3 MARK4 MASTL MATK MELK MERTK MET MINK1 MKNK1 MKNK2 MST1 MST1R MTOR MUSK MYLK MYLK2 MYLK3 NEK1 NEK11 NEK2 NEK3 NEK4 NEK6 NEK7 NEK8 NEK9 NLK NTRK1 NTRK2 NTRK3 NUAK2 PAK1 PAK2 PAK3 PAK4 PAK5 PAK6 PASK PBK PDK1 PHKG1 PHKG2 PIM1 PIM2 PIM3 PKN2 PKN3 PLK1 PLK2 PLK3 PLK4 PRKCA PRKCD PRKCE PRKCG PRKCH PRKCI PRKCQ PRKCZ PRKD2 PRKG1 PRKG2 PRKX PTK2B RET RIPK2 RIPK4 ROCK1 ROCK2 ROS1 RPS6KA1 RPS6KA2 RPS6KA3 RPS6KA4 RPS6KA5 RPS6KA6 RPS6KB1 RPS6KB2 SBK1 SGK1 SGK2 SGK3 SIK1 SIK2 SIK3 SLK SRC SRMS SRPK1 SRPK2 SRPK3 STK16 STK17A STK17B STK24 STK25 STK26 STK3 STK33 STK38L STK39 SYK TAOK2 TAOK3 TBK1 TEC TEK TGFBR1 TGFBR2 TLK1 TLK2 TNIK TNK1 TSSK1B TSSK2 TTBK1 TTBK2 TTK TXK TYK2 TYRO3 ULK1 ULK2 ULK3 VRK1 VRK2 WEE1 WNK1 WNK2 WNK3 ZAP70
